Source: Rummagene, which extracts columns of genes from supplementary tables. Genes are given as human symbols even where the study used another organism, and not in the table's order.

Genes (8): DUSP4, DUSP5, DUSP3, DUSP2, DUSP10, DUSP6, DUSP7, DUSP1
Column: ijms-26-08342.nxml-Table_1-Gene_MKP

Paper: PMC12428424
